Gene lists read by software from the paper's tables and supplementary files (Rummagene). Names were converted to human gene symbols, whatever the organism studied; row order is not kept.

Genes (34): ADGRE2, AICDA, BCL6, CCR7, CD19, CD40, CD72, CR1, CREM, CXCR4, DAPP1, EFHD2, FGR, HCK, HIF1A, IL10RB, IL13RA1, LAMP3, LCP2, LILRB2, MYC, NIBAN3, NKG7, PDCD1LG2, PIM2, RFTN1, SEMA7A, SIK1, SLAMF7, SMAD3, STK10, TFEB, TNFSF8, TYROBP
Column: fimmu-12-649458.nxml--Increased_in_CD11chito_naïve_and_memory
Caption: B cells. Using deposited RNAseq data (Supplementary Data File 2) from SLE patients (Supplementary **Table 1**)  Immune related transcripts that define CD11chi B cellsBACH1CCDC88BCD22CD180CD200IL21RLAIR1PAX5PIK3AP1RASGRP3RUNX1ST6GAL1CAMK4CCR2CD27CD70GIMAP8ICAM1IL6RLAX1TCF7

Genes (34): ADGRE5, BATF, CARD11, CD200R1, CD44, CD6, CD86, CR2, CSK, CXCR5, DOK1, FCER2, FCGR2A, GZMM, HCST, HIVEP2, IL12RB2, IRAG2, JAK3, LCK, LILRA1, NFAM1, P2RX7, POU2F1, POU2F2, RGS13, SIGLEC6, SKAP2, SPI1, SRGN, SYK, THEMIS2, UBASH3B, VPREB3
Column: fimmu-12-649458.nxml--Increased_in_CD11chi

Genes (32): ADGRG5, BCL11B, CD164, CD24, CD274, CLEC17A, CLEC1A, CTSW, CXCL16, DCK, DTX1, FCGR2B, GNG7, GRAP, HLX, IL10RA, KLHL6, LILRB1, LY96, MZB1, P2RY8, PDCD1, PRDM4, RELT, S1PR5, SIGLEC10, SLAMF1, STAT3, TBX21, TNFRSF18, TNFRSF1B, XBP1
Column: fimmu-12-649458.nxml--Unnamed_2

Genes (21): ADGRE3, ANPEP, BACH2, CD1A, CD226, CD38, CD79B, CD80, CXCR3, FAS, GIMAP2, IL4R, LILRB4, LPXN, LSP1, PAG1, PRDM1, SIGLEC5, SWAP70, TNFRSF13B, VAV1
Column: fimmu-12-649458.nxml--Increased_in_CD11chi_1

Genes (7): BTLA, CD200, CD69, ETS1, ICAM2, STAP1, TCL1A
Column: fimmu-12-649458.nxml--Unnamed_4

Genes (21): BACH1, CAMK4, CCDC88B, CCR2, CD180, CD200, CD22, CD27, CD70, GIMAP8, ICAM1, IL21R, IL6R, LAIR1, LAX1, PAX5, PIK3AP1, RASGRP3, RUNX1, ST6GAL1, TCF7
Column: fimmu-12-649458.nxml--Unnamed_5

Genes (5): AICDA, BCL6, DAPP1, IRAG2, RGS13
Column: Data_Sheet_1.XLSX-Data_file_S1-Datafile_S1_Gene_symbols_for_GSVA_enrichment_categories
Caption: expression matrix of log2 expression values for pre-defined gene sets co-expressed in SLE datasets (**Supplementary Data File 1**)  Click here for additional data file

Genes (6): LILRA1, LILRA4, LILRB1, LILRB2, LILRB4, LILRB5
Column: Data_Sheet_1.XLSX-Data_file_S1-Unnamed_1
Caption: expression matrix of log2 expression values for pre-defined gene sets co-expressed in SLE datasets (**Supplementary Data File 1**)  Click here for additional data file

Genes (8): PTPN1, PTPN12, PTPN18, PTPN2, PTPN22, PTPN6, PTPN7, PTPN9
Column: Data_Sheet_1.XLSX-Data_file_S1-Unnamed_2
Caption: expression matrix of log2 expression values for pre-defined gene sets co-expressed in SLE datasets (**Supplementary Data File 1**)  Click here for additional data file

Genes (6): DUSP14, DUSP15, DUSP16, DUSP3, DUSP5, DUSP8
Column: Data_Sheet_1.XLSX-Data_file_S1-Unnamed_3
Caption: expression matrix of log2 expression values for pre-defined gene sets co-expressed in SLE datasets (**Supplementary Data File 1**)  Click here for additional data file

Genes (6): FCRL2, FCRL3, FCRL4, FCRL5, FCRLA, FCRLB
Column: Data_Sheet_1.XLSX-Data_file_S1-Unnamed_4
Caption: expression matrix of log2 expression values for pre-defined gene sets co-expressed in SLE datasets (**Supplementary Data File 1**)  Click here for additional data file

Genes (28): ABCA6, AIM2, BAIAP3, BOK, CFD, CLSTN3, DGKG, DNAI7, DRC9, FA2H, FAT2, GIPR, HABP4, HEG1, KCNC3, LAG3, LILRB4, NDRG4, NKG7, OPRL1, PRR4, ROR2, RPP25, SEMA7A, SLC12A8, SLC7A5, ST6GALNAC2, TBC1D19
Column: Data_Sheet_1.XLSX-Data_file_S1-Unnamed_5
Caption: expression matrix of log2 expression values for pre-defined gene sets co-expressed in SLE datasets (**Supplementary Data File 1**)  Click here for additional data file

Genes (9): SH2B3, SH2D2A, SH3BGRL3, SH3BP2, SH3BP5, SH3BP5L, SH3GL1, SH3GLB1, SH3RF1
Column: Data_Sheet_1.XLSX-Data_file_S1-Unnamed_6
Caption: expression matrix of log2 expression values for pre-defined gene sets co-expressed in SLE datasets (**Supplementary Data File 1**)  Click here for additional data file

Genes (24): SLC11A1, SLC12A8, SLC12A9, SLC1A5, SLC24A4, SLC25A19, SLC25A29, SLC25A34, SLC25A35, SLC25A44, SLC27A3, SLC29A3, SLC29A4, SLC2A13, SLC34A3, SLC35D1, SLC37A2, SLC38A1, SLC45A4, SLC47A1, SLC5A6, SLC7A7, SLC9A5, SLCO4C1
Column: Data_Sheet_1.XLSX-Data_file_S1-Unnamed_9
Caption: expression matrix of log2 expression values for pre-defined gene sets co-expressed in SLE datasets (**Supplementary Data File 1**)  Click here for additional data file

Genes (22): AICDA, BATF, BCL11B, BCL6, CARD11, CREM, CSK, CTSW, DAPP1, DTX1, EFHD2, FGR, GRAP, HCK, LCP2, POU2F2, PRKCH, PTPN22, PTPN6, PTPN7, PXK, RGS13
Column: Data_Sheet_1.XLSX-Data_file_S1-Unnamed_14
Caption: expression matrix of log2 expression values for pre-defined gene sets co-expressed in SLE datasets (**Supplementary Data File 1**)  Click here for additional data file

Genes (40): ADGRE2, ADGRE5, ADGRG5, CD164, CD19, CD200R1, CD274, CD72, CD86, CLEC1A, DOK1, FCGR2A, FCGR2B, FCRL2, FCRL3, FCRL4, FCRL5, FCRLA, FCRLB, HCST, IL10RA, IL10RB, IL12RB2, LILRA1, LILRB1, LILRB2, LY96, NKG7, P2RX7, PDCD1, RELT, RFTN1, S1PR5, SEMA7A, SIGLEC10, SIGLEC6, SLAMF1, SLAMF7, TNFRSF1B, TYROBP
Column: Data_Sheet_1.XLSX-Data_file_S1-Unnamed_16
Caption: expression matrix of log2 expression values for pre-defined gene sets co-expressed in SLE datasets (**Supplementary Data File 1**)  Click here for additional data file

Genes (14): CCR7, CD24, CD40, CD44, CD6, CLEC17A, CR1, CR2, FCER2, IL13RA1, LAMP3, NIBAN3, TNFRSF18, TNFSF8
Column: Data_Sheet_1.XLSX-Data_file_S1-Unnamed_20
Caption: expression matrix of log2 expression values for pre-defined gene sets co-expressed in SLE datasets (**Supplementary Data File 1**)  Click here for additional data file

Genes (17): DCK, GNG7, HIF1A, HIVEP2, HLX, JAK3, KLHL6, LCK, MYC, MZB1, NFAM1, PIM2, POU2F1, PRDM4, SMAD3, SPI1, VPREB3
Column: Data_Sheet_1.XLSX-Data_file_S1-Unnamed_21
Caption: expression matrix of log2 expression values for pre-defined gene sets co-expressed in SLE datasets (**Supplementary Data File 1**)  Click here for additional data file

Genes (165): AEBP1, AGPAT4, AIRE, ANK3, ARID5B, ARMH1, ARRDC5, ATP2B4, BCAS1, BET1, BOLA2-SMG1P6, C1orf162, CACNA1D, CAPG, CCND2, CD1C, CD247, CD86, CLEC17A, CLEC2B, CLIP4, COL19A1, CORO2B, CREB3L2, DGKH, DHCR24, DNMBP, DPEP2, DPPA4, DST, DTNB, DZIP3, E2F5, ENG, ERC1, EYA2, FAM111B, FCER2, FCGBP, FGD6, FOXO3, FOXP1, GLYATL1B, GMFG, GNL1, GPC4, GPM6A, GPR137B, GPSM1, GRAMD1C, HAPLN3, HDAC6, HES1, HIP1, HIVEP3, IFNGR2, IGLL5, IL2RB, IL4R, IRAK3, KCNG1, KCNN2, KIF1B, KLHL14, KRTAP4-11, KRTAP5-3, LAMC1, LDOC1, LMNA, LMNB2, MAGED4, MAGED4B, MAP2, MEGF6, MID1IP1, MMP17, MTA1, MTARC2, MYO1B, MYO6, MZB1, NAA50, NCF1, NCK2, NCOA7, NEK6, NINL, NRCAM, NUAK2, NUDT4, NUDT4B, PEBP4, PHETA1, PHF7, PIAS4, PITPNM2, PLCL1, PMEPA1, PNPLA7, POF1B, PPFIBP1, PPM1L, PRKD3, PSMB7, PTGR3, PTPRB, PTPRJ, PTPRK, RALGPS2, RIMKLB, ROR2, RTN4R, RUBCNL, SCN4A, SCRN1, SDK2, SERPINB6, SESTD1, SGSM3, SH2B3, SH2D2A, SH3RF3, SLC11A1, SLC16A3, SLC25A25, SLC25A42, SLC25A43, SLC35D1, SLC38A11, SLC7A1, SNX2, SPTY2D1, SREBF2, SYTL3, TAF5, TBC1D10B, TCFL5, TCL1A, TEX9, TFRC, TG, TIAM2, TMEM178B, TMX4, TNFRSF21, TOX, TPCN1, TREML2, TRERF1, TSPAN13, UAP1, UHRF1, UXS1, VGLL4, VPREB3, YBX3, ZBTB16, ZBTB38, ZBTB7A, ZDHHC19, ZNF135, ZNF516, ZNF667, ZNF677, ZNF771
Column: Data_Sheet_1.XLSX-Data_file_S6-Data_file_S6_Limma_DE_Analysis_of_CD11chi_IgD_B_cells_to_CD11chi_IgD-_B_cells
Caption: expression matrix of log2 expression values for pre-defined gene sets co-expressed in SLE datasets (**Supplementary Data File 1**)  Click here for additional data file

Genes (6): CD86, HES1, MAP2, NCF1, PLCL1, TIAM2
Column: Data_Sheet_1.XLSX-Data_file_S7-Unnamed_7
Caption: expression matrix of log2 expression values for pre-defined gene sets co-expressed in SLE datasets (**Supplementary Data File 1**)  Click here for additional data file

Genes (810): ABCC3, ABCC4, ABHD4, ABHD5, ABHD6, ABI2, ABTB2, ACAA1, ACACB, ACAD8, ACKR2, ACTN1, ACVRL1, ADAM8, ADAMDEC1, ADAP2, ADGRE1, ADGRL2, ADK, ADORA2A, ADSS1, AFAP1, AFDN, AGA, AGPAT4, AGRN, AHCYL1, AHCYL2, AIF1, AIFM2, AK8, AKR1E2, ALDH3B1, ALDH7A1, ALS2, ANTXR2, ANXA2, ANXA3, ANXA8L1, AOAH, AP1M2, AP1S2, APBA1, APOA2, APOBEC2, APOBR, APOC2, APP, ARHGAP24, ARHGAP31, ARHGEF4, ARK2C, ARMCX3, ARRDC4, ART3, ASB2, ASL, ASRGL1, ATF6, ATOSB, ATP11A, ATP6V0A2, ATXN1, ATXN7L1, AUH, AXL, B3GNT9, B9D1, BAG3, BATF3, BBS5, BCAS1, BCL2L14, BCL2L15, BHLHE40, BHLHE41, BICD1, BIVM, BMP6, BMPR1A, BNIP5, BORCS7, BSCL2, BSPRY, BTD, C1QA, C1QB, C1QC, C1orf216, C3, C6, CA13, CA5B, CACNA1S, CACNA2D2, CADM1, CAMK2A, CAMK2B, CAMKMT, CAMTA1, CAPN2, CASP3, CASS4, CASTOR2, CBFA2T3, CBX6, CCDC102A, CCDC126, CCDC28B, CCDC88A, CCDC88B, CCDC91, CCNE1, CCPG1, CCS, CD14, CD177, CD200R1, CD276, CD300A, CD300C, CD300LB, CD300LF, CD3G, CD44, CD5L, CD72, CD80, CD86, CD9, CDC14B, CDC42EP3, CDC42EP4, CDK14, CDKN2B, CEBPA, CEBPD, CELA1, CELSR1, CEP290, CERS6, CFAP126, CFB, CFH, CHD9, CHID1, CHN2, CHST11, CHST7, CIB1, CIB2, CIB3, CIBAR1, CIT, CKAP4, CKB, CLDND1, CLEC1B, CLEC6A, CLEC7A, CLHC1, CLIP2, CLN3, CLN6, CLN8, CLVS1, CMBL, COPRS, COPZ2, COX6B2, COXFA4L3, CPEB2, CPNE3, CPPED1, CPQ, CPTP, CREG1, CRELD2, CSF1R, CSTPP1, CTDP1, CTSB, CTSD, CTSE, CTTNBP2NL, CXCL10, CYBB, CYFIP1, CYP4F2, CYTH4, DAP, DAPK2, DCUN1D4, DDR1, DENND5B, DERL3, DGKH, DHDH, DHRS7, DIRAS2, DKKL1, DMRT2, DNAJB13, DNM3, DRAM1, DRP2, DST, DTX3, DUSP10, DUSP19, EAF2, EBPL, EDEM1, EFCAB3, EID2, EIF4H, ELMO2, ELOVL4, EMILIN2, ENO4, ENTPD1, EPB41L3, EPHX2, EPN2, ERCC6L2, ERGIC1, ESPN, ETV6, EVC, EVI2A, EXT1, EXTL2, F13A1, F5, FABP4, FABP5, FABP7, FADS1, FAH, FAM135A, FAM149A, FAM161A, FAM184A, FAM217B, FAM221A, FAM229B, FAM234A, FAM3C, FAM89A, FAS, FBXW8, FCER1G, FCGR1A, FCGR2A, FCGR2B, FCGR3A, FGD4, FGL2, FGR, FHIP1A, FLOT1, FLOT2, FLRT1, FLVCR1, FMN1, FMNL2, FN1, FPR1, FRMD4B, FSD2, FSTL3, FUCA2, FUOM, FUT4, FUT8, FYB1, FZD6, GAA, GAB2, GALC, GALNS, GAS7, GATM, GCNT2, GDA, GFRA2, GK, GKAP1, GLIPR1, GLRX, GNAZ, GNB4, GNG12, GNG3, GNS, GOLIM4, GPC1, GPR137B, GPR160, GPRASP2, GRAMD1B, GRHL1, GRINA, GRK5, GRN, GSAP, GSR, GSTM4, GSTM5, GUCA2B, GZMA, H6PD, HACD4, HASPIN, HAUS8, HAVCR1, HCK, HDC, HEBP1, HECTD4, HERPUD1, HESX1, HIP1, HIVEP3, HK3, HMOX1, HNRNPLL, HOMER1, HOXA3, HOXA5, HOXB13, HOXB3, HOXB5, HOXC4, HP, HPGD, HPSE, HSD11B1, HSP90B1, HSPA12A, HTATIP2, HYKK, ID2, IDO1, IFI16, IFITM3, IFNLR1, IFT43, IGF1, IGF2R, IGSF6, IGSF8, IKBIP, IKZF3, IL13RA1, IL15, IL18, IL18RAP, IL2RB, IL3RA, IL6, IMPA2, INF2, INPPL1, INTS2, IPCEF1, ITGAE, ITGAM, ITGAX, ITGB1, ITGB2, ITGB5, ITM2C, ITPRIPL2, JAKMIP1, JDP2, JUP, KCNT2, KCP, KCTD11, KCTD17, KCTD7, KIF1B, KIF5C, KIFAP3, KIFC3, KLF10, KLHL9, KLK1, KLK3, KLRB1, KLRD1, KNL1, KRT222, KRT80, LACC1, LAG3, LAIR1, LAPTM4B, LCP2, LDAF1, LDLRAP1, LGALS1, LGALS3, LGALSL, LILRB3, LIMA1, LIME1, LIN7B, LIPC, LITAF, LIX1L, LMAN1, LMNA, LMO7, LPL, LRIG3, LRMDA, LRP1, LRRC3, LSR, LTF, LYSMD2, LYZ, MACROH2A2, MAFB, MAG, MAGED1, MAGED2, MAGEE1, MAGEH1, MAN1C1, MAN2B2, MAP10, MAP2K6, MAP7D1, MAPRE3, MARVELD1, MATN2, MCEMP1, MCU, MCUB, MDFIC, MED12L, MEGF10, MEIS3, METRNL, METTL21A, MFHAS1, MGAT5, MICAL3, MLLT3, MMP9, MOB3B, MPHOSPH6, MRC1, MREG, MS4A6A, MSC, MSR1, MSRB1, MVP, MXD1, MXRA8, MYADM, MYO1F, MYO5A, MYZAP, MZT2A, NAAA, NACC2, NAGK, NAIP, NAP1L3, NAPRT, NCAPD3, NCAPG, NCOA7, NDNF, NEK6, NEO1, NFIL3, NHSL2, NIBAN1, NIPAL4, NLRX1, NOSTRIN, NOVA1, NPC2, NQO2, NR1H3, NR2F6, NR3C2, NRP2, NT5E, NUCB1, NUPR1, NXPE4, OGFRL1, OSBPL3, OTULINL, P2RY13, P4HTM, PADI2, PADI4, PAFAH2, PAK1, PARM1, PBX3, PDGFC, PDLIM1, PEA15, PEG3, PEPD, PEX11A, PHACTR2, PHKG1, PIGB, PIK3R2, PIK3R6, PILRA, PILRB, PITPNC1, PLA2G7, PLBD1, PLBD2, PLCD3, PLCXD1, PLD2, PLD4, PLEKHA8, PLEKHB2, PLIN2, PLOD1, PLOD2, PLPP2, PLPP5, PLSCR1, PLSCR4, PLXNA1, PLXNC1, POGK, PON3, PPBP, PPFIBP2, PPM1H, PRAG1, PRAM1, PRDM16, PREX1, PRF1, PRKAR1B, PRKAR2A, PRKAR2B, PRKCA, PRMT2, PROCR, PRR15, PRR5L, PRRC2B, PSAP, PTGIS, PTGS1, PTK2, PTMS, PTOV1, PTPDC1, PTPN1, PTPN14, PTPN21, PTPN22, PTPRE, PTPRO, PXYLP1, PYCARD, PYGL, QNG1, QPRT, RAB20, RAB39B, RABL2A, RACGAP1, RAI2, RAMP3, RAP1GAP2, RAPGEF5, RASGRF2, RASSF4, RASSF8, RBM47, RCN3, RFC2, RGS12, RGS3, RHBDF1, RHBDL3, RHOBTB1, RHOC, RILPL1, RIOX2, RNASEL, RND3, RNF144B, RNF149, ROGDI, RRBP1, RTL5, RTL8C, RXRA, RYK, S100A4, S1PR5, SAPCD1, SASH1, SCEL, SDC1, SDCBP2, SEC14L2, SEC24D, SEL1L, SELENBP1, SELENOM, SELENON, SELPLG, SEMA6D, SERINC5, SERPINB9, SERPINC1, SESN2, SH3D19, SH3RF1, SHB, SHPK, SHTN1, SIGLEC9, SIRPA, SKAP2, SLAMF8, SLC11A1, SLC12A8, SLC16A9, SLC1A3, SLC20A2, SLC25A19, SLC25A24, SLC29A3, SLC35F5, SLC36A4, SLC38A7, SLC39A11, SLC39A4, SLC40A1, SLC43A1, SLC44A1, SLC46A1, SLC66A3, SLC68A1, SLC6A12, SLC7A7, SLC9A5, SLC9A9, SLCO2A1, SMARCB1, SMPDL3A, SMYD2, SNX18, SORCS2, SORD, SOWAHC, SOX5, SPACA9, SPART, SPATA13, SPIC, SPN, SPON1, SPR, SPRY2, SQOR, SRGAP3, SSH3, SSPN, ST3GAL1, ST6GALNAC6, ST8SIA1, STAB2, STK39, STOM, STON2, STX11, STX3, SULF2, SYCP2, SYK, SYN1, SYNE1, SYNPO, SYNPO2, SYT11, TANC2, TASL, TBC1D19, TBC1D2B, TBC1D30, TBC1D8, TBX21, TCEAL1, TCF4, TENM4, TF, TG, TGFBI, TGM2, THYN1, TICAM1, TIMP2, TJP2, TLR2, TMBIM1, TMCC3, TMEM101, TMEM106A, TMEM131, TMEM141, TMEM144, TMEM14A, TMEM176A, TMEM176B, TMEM231, TMEM38B, TMEM41A, TMEM51, TMEM82, TMPRSS13, TMT1A, TMTC2, TNFAIP3, TNFAIP8, TNFRSF1B, TNFSF13B, TNFSF4, TPI1, TPM2, TPPP, TPPP3, TRABD2B, TRAF1, TRAM2, TREML4, TRIM13, TRIM62, TRPM4, TSC22D1, TSNAXIP1, TSPYL5, TSTD3P, TTC7B, TTC8, TTLL12, TUBB2A, TUBB2B, TUBB3, TUBB6, TXNDC5, TYK2, TYROBP, UBASH3B, UBL3, ULK4, UNC119, UNC5CL, UNC93B1, UPB1, UPK1A, VCAM1, VCAN, VEGFB, VPS26B, VSIR, VWA5A, WDFY3, WDR7, WDSUB1, WFS1, WIPF3, WLS, WWC1, XDH, XYLB, ZBTB20, ZBTB32, ZBTB38, ZBTB42, ZBTB46, ZC2HC1A, ZC3H12C, ZCCHC14, ZEB2, ZFAND4, ZFYVE21, ZNF239, ZNF248, ZNF287, ZNF35, ZNF362, ZNF365, ZNF385A, ZNF703, ZSCAN12, ZSCAN18
Column: Data_Sheet_1.XLSX-Data_file_S10-Unnamed_3
Caption: expression matrix of log2 expression values for pre-defined gene sets co-expressed in SLE datasets (**Supplementary Data File 1**)  Click here for additional data file

Paper: PMC8017342 (part 1 of 3)
